Source: Rummagene, which extracts columns of genes from supplementary tables. Genes are given as human symbols even where the study used another organism, and not in the table's order.

Genes (8): SCTR GHRHR ADCYAP1R1 GIPR GCGR CALCR GLP1R PTH1R
Column: v1.xml-Table_1-Receptors

Genes (5): GHRHR SCTR PTH1R CALCR GLP1R
Column: v1.xml-Table_2-Receptors

Paper: PMC7092389
